Source: Rummagene, which extracts columns of genes from supplementary tables. Genes are given as human symbols even where the study used another organism, and not in the table's order.

Genes (19): ANP32E, BAIAP2L1, BNIP3, CD52, COX7A1, FGGY, GINM1, GRM8, KATNA1, KATNAL2, LATS1, LRP11, LRP2BP, NEUROD6, NUP43, PGBD5, PIGX, RTEL1, TIMCC
Column: v1.xml-Table_2-Gene

Genes (17): ATP5MC2, AXIN1, ELMO1, F2RL3, FBLN2, GPAM, GRM8, KTN1, MBP, NME4, PIGN, SRL, STXBP6, TECTB, TEX29, TMEM106B, ZC3H12D
Column: v1.xml-Table_3-Gene

Paper: PMC13512186
